Source: Rummagene, which extracts columns of genes from supplementary tables. Genes are given as human symbols even where the study used another organism, and not in the table's order.

Genes (9): FKBP2, KCNE5, MGAT5, MPZ, NELL1, SERPINA3, SLPI, SPOCK2, TREML1
Column: main.nxml-Table_3-Gene

Paper: PMC12769794
